Gene lists read by software from the paper's tables and supplementary files (Rummagene). Names were converted to human gene symbols, whatever the organism studied; row order is not kept.

Genes (5): NDUFB6 COMP REL SAT1 HSPA9
Column: jmir_v23i8e24546.nxml--Unnamed_0
Caption: 0.7, indicating good reliability for all constructs and good convergent validity. As shown in **Table 3**  Discriminant validityAUTCOMPCONFCIMOTUSERELSAT

Paper: PMC8391751
